Source: Rummagene, which extracts columns of genes from supplementary tables. Genes are given as human symbols even where the study used another organism, and not in the table's order.

Genes (52): GPR158, LTBP1, ANGPT1, EFEMP1, FER, CACNB4, ARID5B, SGCG, GFPT1, STAM2, IFT54, ELOVL6, EXOC6, TNS1, COL4A3, TNFRSF19, GAS7, ARHGEF12, PSMC3, ANTXR1, TMCO1, SLC52A1, SMAD3, AAK1, COL6A3, MFF, FGF9, FOXO1, SMG6, GLIS3, MLPH, SELPLG, ENPEP, TCF4, TLCD5, PKHD1, LYPLAL1, ADAMTS20, PITX2, ADAMTS17, AFAP1, EIF3E, RSPO2, TMEM119, NFU1, HIVEP3, RAPSN, FMNL2, FNDC3B, LPP, PRTFDC1, SACS
Column: 41467_2017_1913_MOESM3_ESM.xlsx-95_credible_set_variants-Unnamed_8
Caption: 95% credible set of variants in each of the 47 IOP loci (Supplementary Data **1**)  Supplementary Data 1

Paper: PMC5727399
